Source: Rummagene, which extracts columns of genes from supplementary tables. Genes are given as human symbols even where the study used another organism, and not in the table's order.

Genes (5): GAPDH, PHB1, RPLP0, SRSF1, TBP
Column: ott-10-1655.nxml--Gene
Caption: protein identification by LC–MS/MS analysis (Figure 1). Finally, the following nine proteins were identified (**Table 2**)  Characteristics of differentially expressed protein alterations in SKOV3 cells between treated and untreated groups with O-ADSC CMHSP60ACTBKPYMPHBSRSF1CTSDCK1PRDX3TPM4

Genes (7): ACTB, CTSD, HSPD1, PHB1, PRDX3, SRSF1, TPM4
Column: ott-10-1655.nxml--Abbreviation_name

Paper: PMC5364023
